Paper: PMC12186583
Gene lists read by software from the paper's tables and supplementary files (Rummagene). Names were converted to human gene symbols, whatever the organism studied; row order is not kept.

Column: ALL-80-1797-s001.docx-0-Antigen
Genes (9): PTPRC, CD34, CD19, FCER1A, CD14, CD4, KIT, CD8A, ANPEP

Column: ALL-80-1797-s001.docx-5-Gene_symbol
Genes (5): TPSAB1, TPSB2, HDC, CPA3, MS4A2
